Gene lists read by software from the paper's tables and supplementary files (Rummagene). Names were converted to human gene symbols, whatever the organism studied; row order is not kept.

Genes (14): MYLK, MYH11, FBN1, EFEMP2, TGFB2, COL3A1, TGFBR1, ACTA2, SMAD3, SLC2A10, FLNA, TGFB3, FBN2, TGFBR2
Column: mmc1.xlsx-Supplementary_Table-Supplementary_Table_1_The_next-generation_sequencing_targeting_a_panel_of_18_genes

Paper: PMC12135386
